Source: Rummagene, which extracts columns of genes from supplementary tables. Genes are given as human symbols even where the study used another organism, and not in the table's order.

Genes (6): RPS26 RPS28 RPS20 RPS15 RPS19 RPS18
Column: TA-012-D4TA03584D-s001.pdf-0-S3

Genes (10): RPS25 RPS18 RPS21 RPS24 RPS27 RPS23 RPS19 RPS17 RPS20 RPS26
Column: TA-012-D4TA03584D-s001.pdf-6-13

Paper: PMC11352093
